Gene lists read by software from the paper's tables and supplementary files (Rummagene). Names were converted to human gene symbols, whatever the organism studied; row order is not kept.

Genes (6): LAMB2, TOM1L1, PFN2, FKBP9, NCKAP1, TNFRSF12A
Column: fcell-09-781285.nxml--Ensembl_ID; fcell-09-781285.nxml--Gene_symbol
Caption: cell lines. Therefore, some of them were selected for analysis, which are listed in **Table 3**  Information of essential genesNCKAP1TNFRSF12ALAMB2FKBP9PFN2TOM1L1

Paper: PMC8669964
